Source: Rummagene, which extracts columns of genes from supplementary tables. Genes are given as human symbols even where the study used another organism, and not in the table's order.

Genes (89): FLRT3, BRAF, SECISBP2, SOS1, SEMA3E, APOA1, CHD7, CATSPER2, RSPH1, SLC26A3, TDRD7, DCAF17, TTLL5, DNAI2, MRAS, CCDC39, CEP290, CDC14A, WT1, CFTR, BLM, DNAAF2, PDHA2, RSPH3, RAF1, GNRHR, BBS10, TGFB1, ALMS1, GNRH1, LHB, FCGR2A, NRAS, BSCL2, NLRP3, DNAAF6, TACR3, IL17RD, DNAJB13, CYP21A2, DNAAF11, DUSP6, KISS1, FGF8, KISS1R, HSD3B2, DYRK1B, BBS2, TRIM37, SRY, STRC, DNAAF5, KRAS, SEMA3A, PRKACA, AIRE, TAC3, LZTR1, SOS2, DRC4, FGD1, BBS1, WDR11, NDNF, PTPN11, PROK2, RIT1, NSMF, AMH, GH1, DNAI1, FLNA, ANOS1, CDKN1C, PKD1, FSHB, ABCA1, CCDC40, CELA2A, FEZF1, DNAAF19, PROKR2, FGF17, AMHR2, SPRY4, HS6ST1, RSPH9, RRAS2, DNAAF4
Column: ANDR-10-720-s001.docx-0-Gene_name
Caption: BSCL2 with Congenital generalized lipodystrophy, DNAJB13 with primary ciliary dystrophy, APOA1 with testicular amyloidosis, BB**S1**  Supplementary table 1. Chromosomal locations of 93 genes associated with syndromic male subfertility  Click here for additional data file

Paper: PMC9314622
